Gene lists read by software from the paper's tables and supplementary files (Rummagene). Names were converted to human gene symbols, whatever the organism studied; row order is not kept.

Genes (27): ACVR1B, BLK, BMX, BRAF, CSF1R, CSK, EPHA1, ERBB3, FGFR4, FGR, GAK, LIMK1, LIMK2, MAP2K5, MAP3K10, MAP3K19, MAP3K20, MAP4K1, MAP4K5, MAPK9, PDGFRA, RIOK1, RIPK2, STK36, TAOK2, TAOK3, TGFBR1
Column: oc6c01219_si_001.pdf-6-ABL1_H396P_-phosphorylated

Genes (28): ABL2, CDKL3, CSNK1G1, DDR2, EPHA8, ERBB4, FES, FRK, HCK, LYN, MAP2K2, MAP3K13, MAP3K3, MAP4K2, MAP4K3, MAST1, MET, MINK1, PIK3C2B, PIP4K2C, PTK6, SIK2, SLK, SRC, SRMS, TESK1, TNK2, TYRO3
Column: oc6c01219_si_001.pdf-7-TAOK1

Genes (28): ANKK1, BMPR1B, CAMK1, FYN, HASPIN, MAP3K2, MAP3K9, MAPK10, MAPK8, MTOR, NEK5, NLK, NTRK1, PAK1, PAK3, PIK3C2G, PIK3CA, PIK3CD, PRKCE, PRKD1, PRKD3, RAF1, RIOK3, STK17A, STK39, TNIK, TNK1, TNNI3K
Column: oc6c01219_si_001.pdf-8-MLK3

Genes (21): BMP2K, BMPR1A, CDC42BPG, CDK16, CSNK2A1, EIF2AK2, EPHA2, EPHB1, ERBB2, FER, MAP2K3, MAP2K7, MAP4K4, NUAK2, RIPK1, SBK1, SGK2, STK11, STK17B, SYK, TTK
Column: oc6c01219_si_001.pdf-9-SgK110

Genes (24): ACVR1, AKT3, AURKC, BMPR2, CAMK2A, CDC42BPA, CDK13, DYRK1A, GRK3, HUNK, IRAK3, LATS1, MAP2K1, MAP3K15, MATK, MERTK, MKNK2, MYLK4, NTRK3, OSR1, PIKFYVE, SGK1, TXK, WNK4
Column: oc6c01219_si_001.pdf-10-TSSK1B

Genes (29): BUB1, CAMK1D, CDK11B, CDKL1, CHEK2, CLK2, CLK3, COQ8A, DCLK2, DYRK1B, EPHA3, EPHB4, IRAK1, MAP3K6, MAPK7, MARK2, MYLK, MYLK2, MYO3B, PI4KB, PIK3CG, RIOK2, ROCK1, SGK3, SRPK3, STK32B, TEC, TGFBR2, TLK2
Column: oc6c01219_si_001.pdf-11-PCTK2

Genes (29): ACVRL1, BRSK1, CAMK2B, CAMK2D, CDK9, CILK1, CIT, CSNK1A1, GRK4, GSK3B, HIPK2, HIPK3, LATS2, MAK, MAPKAPK5, MARK1, MARK3, NEK4, PAK2, PIK3C3, PIP5K1A, PKN2, PRKCD, PRKG1, ROS1, RPS6KB1, STK26, TRPM6, ULK3
Column: oc6c01219_si_001.pdf-12-FLT3_ITD_D835V

Genes (29): AAK1, AKT1, AXL, CAMK1G, CAMK4, CDK15, CDK5, COQ8B, CSNK1E, DAPK2, EPHA5, EPHA6, EPHA7, HIPK1, ITK, MAP3K1, MKNK1, NEK10, PAK5, PAK6, PIP4K2B, PKN1, PLK4, PRKX, PTK2, STK32A, STK38L, TBK1, ULK1
Column: oc6c01219_si_001.pdf-13-VRK2

Genes (29): CASK, CDK14, CDK2, CDKL5, CHEK1, CSNK1D, EIF2AK1, EPHA4, EPHB3, ERN1, GRK2, HIPK4, INSRR, IRAK4, MAP2K4, MAPK1, MAPKAPK2, MST1, MST1R, NEK6, NIM1K, PAK4, PDPK1, PIK3CB, PIM2, PIP5K1C, SIK3, STK32C, TSSK3
Column: oc6c01219_si_001.pdf-14-ZAP70

Genes (26): ACVR2A, ACVR2B, AKT2, ALK, AURKA, AURKB, BRSK2, BTK, CAMK2G, CAMKK1, CAMKK2, CDK11A, CDK3, CDK4, DAPK3, DMPK, EPHB2, LTK, MAP3K5, MARK4, NUAK1, RIPK4, ROCK2, SRPK2, STK16, WEE2
Column: oc6c01219_si_001.pdf-15-PRKG2

Genes (31): CDC42BPB, CDK7, CDK8, CHUK, CLK1, CLK4, CSNK1A1L, CSNK1G2, CSNK1G3, CSNK2A2, DAPK1, DCLK1, DCLK3, DYRK2, FLT3, GRK1, GRK7, GSK3A, IGF1R, IKBKB, IKBKE, INSR, LRRK2, MAP2K6, MAPK15, MAPK3, MELK, MUSK, MYO3A, STK24, STK3
Column: oc6c01219_si_001.pdf-16-CDK4-cyclinD1

Genes (26): CDK18, DSTYK, NEK11, NEK3, NEK7, NEK9, NTRK2, PHKG1, PHKG2, PIM1, PIM3, PKMYT1, PLK1, PLK2, PLK3, PRKCH, PRKCI, PRKCQ, PRKD2, PTK2B, SNRK, SRPK1, STK33, STK35, TLK1, ULK2
Column: oc6c01219_si_001.pdf-17-NEK1

Genes (14): BMPR1A, EGFR, EPHB6, ERBB2, ERBB4, FGFR1, FGFR4, FLT1, FLT4, KDR, MAPK9, SRMS, TEK, TNK2
Column: oc6c01219_si_001.pdf-19-Kinase_Targets

Genes (24): ACVR1B, BLK, CLK4, CSNK1E, CSNK2A1, FER, FES, FGFR2, FGFR3, GRK4, KIT, LATS2, MAP2K2, MAP3K15, MAPK10, MARK1, MAST1, MATK, RET, SRPK2, STK39, TAOK2, TIE1, TYRO3
Column: oc6c01219_si_001.pdf-20-KIT_A829P

Genes (25): BMX, BRSK2, BTK, CASK, CILK1, CLK1, CSF1R, DDR2, DYRK1B, EPHA2, FLT3, FRK, GRK7, HUNK, LIMK1, LIMK2, MAP2K3, MAPK8, MAPKAPK2, MKNK1, NUAK1, PIK3CA, PRKCH, STK17A, STK32B
Column: oc6c01219_si_001.pdf-21-ABL1_F317L_-phosphorylated

Genes (24): AURKB, CDC42BPG, CDK4, CDKL2, DAPK2, DDR1, DYRK2, EPHA3, EPHA4, GAK, GSK3A, LTK, MAP2K5, MELK, MERTK, MINK1, MYLK2, NLK, ROCK2, SNRK, STK10, STK3, STK33, TNK1
Column: oc6c01219_si_001.pdf-22-ULK1

Genes (25): CAMK2B, CDK8, CDKL1, CDKL5, CSNK1D, DCLK1, EPHA6, GRK3, HIPK4, MAP3K10, MARK4, NEK2, OSR1, PAK2, PDGFRB, PDPK1, PRKCI, PRKD2, PTK2B, RIOK2, SIK2, STK25, STK26, TNIK, VRK2
Column: oc6c01219_si_001.pdf-23-PIK3C2G

Genes (27): AURKC, AXL, CDK15, CHEK1, CSNK1G2, DSTYK, ERBB3, ERN1, GRK1, LCK, MAP3K13, MAP3K6, MAPK15, MAPK3, NEK4, PAK5, PHKG2, PIK3C2B, PIK3CG, PKMYT1, PTK6, RIPK1, RIPK4, ROS1, SLK, SRPK1, TEC
Column: oc6c01219_si_001.pdf-24-QSK

Genes (28): ACVR2A, CDK13, CDK2, CLK3, COQ8A, DAPK1, DAPK3, EPHA1, EPHA7, EPHA8, HASPIN, IGF1R, INSR, MAP2K1, MAP3K1, MAP3K11, MAP3K3, MAP3K5, MAP4K3, NEK5, NEK7, PAK1, PIK3CB, STK38L, TAOK1, TGFBR1, TNNI3K, WNK3
Column: oc6c01219_si_001.pdf-25-SRC

Genes (27): ABL2, AKT2, CAMK1D, CSNK1G3, EIF2AK2, EPHB1, FGR, GRK2, ITK, MAP3K9, MYO3A, PIK3C3, PLK3, PRKCD, PRKG2, RAF1, RIOK1, RPS6KB1, SBK1, SRPK3, STK24, STK35, TAOK3, TLK1, TSSK3, TTK, WNK2
Column: oc6c01219_si_001.pdf-26-PLK2

Genes (26): ALK, BRAF, CAMK2A, CDK11B, CDK7, CDKL3, CLK2, CSNK1G1, DYRK1A, EPHB3, LYN, MAP3K4, MAP4K2, MAPK7, MAPKAPK5, MYO3B, NEK11, PI4KB, PIK3CD, PLK1, PTK2, SGK2, SYK, TXK, ULK3, WEE2
Column: oc6c01219_si_001.pdf-27-JAK3_JH1domain-catalytic

Genes (29): ACVR1, ANKK1, CAMKK2, CDC42BPB, CDK14, CDK16, CDK17, HIPK1, IRAK1, MAP2K4, MAP3K2, MARK2, MET, MKNK2, MYLK4, NEK1, NEK3, NIM1K, PIKFYVE, PIM2, PKN2, PRKD1, PRKD3, SGK1, STK11, STK17B, STK36, TSSK1B, WEE1
Column: oc6c01219_si_001.pdf-28-HIPK3

Genes (32): AAK1, ACVR2B, ACVRL1, AKT1, AKT3, AURKA, BMP2K, BMPR1B, BMPR2, BRSK1, BUB1, CAMK1, CAMK1G, CAMK2D, CAMK2G, CAMK4, CAMKK1, CDK11A, CDK3, CDK5, CDK9, CHEK2, CIT, COQ8B, CSK, CSNK1A1, CSNK1A1L, CSNK2A2, DCLK2, DCLK3, DMPK, EIF2AK1
Column: oc6c01219_si_001.pdf-29-YANK3

Genes (29): CDC42BPA, CHUK, EPHB2, EPHB4, FYN, GSK3B, HCK, HIPK2, IKBKB, IKBKE, INSRR, IRAK3, IRAK4, LATS1, LRRK2, MAK, MAP2K6, MAP2K7, MAP4K1, MAP4K4, MAP4K5, MAPK1, MARK3, MST1, MST1R, MTOR, MUSK, MYLK, NEK10
Column: oc6c01219_si_001.pdf-30-EPHA5

Genes (22): CDK18, NEK9, PAK3, PAK4, PAK6, PDGFRA, PHKG1, PIM1, PIM3, PIP4K2B, PIP4K2C, PIP5K1A, PIP5K1C, PKN1, PLK4, PRKCE, PRKCQ, PRKG1, PRKX, RIOK3, RIPK2, ROCK1
Column: oc6c01219_si_001.pdf-31-NEK6

Genes (18): MAP3K19, MAP3K20, NTRK1, NTRK2, NTRK3, NUAK2, SGK3, STK16, STK32A, TBK1, TESK1, TGFBR2, TLK2, TRPM6, ULK2, WNK1, WNK4, ZAP70
Column: oc6c01219_si_001.pdf-32-SgK110

Paper: PMC13720926
